Paper: PMC8011058
Source: Rummagene, which extracts columns of genes from supplementary tables. Genes are given as human symbols even where the study used another organism, and not in the table's order.

Column: v1.xml-Table-Unnamed_0
Genes (8): ATM BRAF BRCA1 BRCA2 CDKN2A KRAS PALB2 TP53
